Paper: PMC11106349
Gene lists read by software from the paper's tables and supplementary files (Rummagene). Names were converted to human gene symbols, whatever the organism studied; row order is not kept.

Column: JCTH-12-481.nxml-Table_1-Gene_symbol
Genes (8): NR1I2, CYP2C19, CYP3A4, GAPDH, IL10, CYP2C9, NR1H4, IL6
